Paper: PMC8474405 (part 3 of 11)
Gene lists read by software from the paper's tables and supplementary files (Rummagene). Names were converted to human gene symbols, whatever the organism studied; row order is not kept.

Column: mmc6.xlsx-T5-Gene_refGene
Caption: Patient SCLC 3 Annotated Mutations by Sample
Genes (580): NSL1, OR5AN1, SEC14L6, MUC19, LRFN2, DRC1, CSH1, SPEF2, GK5, ST18, PCDHGC5, PRSS22, ANKAR, ZFHX4, CDKN1A, GAGE1, SIGLEC9, DYRK2, OR5AC2, TTN, ZNF835, KRTAP13-2, MUC20, CHRM1, TNFRSF4, PIK3CB, LARP7, TBX5, TMPRSS13, GPR108, COL10A1, PDE1C, PIK3R4, SPATA21, PSMA1, ITGA2, TAF1L, FMO1, SCN2A, TPST2, SURF1, CHERP, SOX17, LAMA5, FAP, TBC1D19, RTTN, PUF60, TSLIG3A, BRAP, DISP1, NALCN, AP1M2, RPLP0, STK39, MAPK6, FURIN, SLC15A1, UBN1, PRAMEF4, NPHS2, NAV3, SRCAP, KCND2, RNF166, BFSP2, BDKRB1, RBMXL3, PRKDC, PFKFB1, PHF2, CARM1, YWHAZ, HCN1, PARG, ADAMTS3, AKR1D1, SRC, TEX15, SPATS1, STRN4, MRAP, RIMBP3, CACNA1S, HRNR, DDX25, ENAM, COL14A1, FAM78B, SHISA3, ANKS1B, NFU1, CYTL1, NFRKB, SEC24D, IRF8, MYO18B, NTRK2, NPR3, CIB2, SIPA1L3, NCOR1, RIMS3, OPN3, FPR3, MYB, TPTE, BTBD16, FEZF2, ABCC8, OR10G9, CLEC1A, GOLGA6L2, SAMD4A, PAK3, MAGEB17, OR52L1, HIC2, ZBTB37, SLC14A2, KCTD1, TCN1, TTC27, ATP13A4, TRPM8, ANHX, RPGR, KRTAP10-4, GOLGA8N, AGAP5, YES1, TP53, MYH14, CD300LG, NPIPB4, DPYD, EXOC3L2, USF3, GUCY2C, TLN2, SGPL1, GGTLC2, BLTP1, CDHR4, TLR3, ERC1, DOC2A, HRG, GLIS3, SLC9A3, C8orf34, AUTS2, PFN2, SERPINB3, IRX4, UGT2B17, CSMD1, TRIM9, MINPP1, CRAMP1, ZNF771, FLNB, VWA5B1, VGLL2, DENND6B, TDRD6, ZCCHC4, CCDC141, CDH11, GPX5, CHST14, SPEN, TRIM15, ZFHX3, RASD2, PCDHB13, ATXN1, ATAT1, TLE2, LINGO2, P2RX2, TMEM170A, TESC, HSPB7, FSHR, PLEKHH2, IGSF3, CNOT11, ZNF711, ZNF691, PKD1, DCHS2, OR4A5, MUC4, SYPL1, INSC, TBX18, OR2F2, GPATCH2L, GLB1, CUL1, PCDH11X, RGS3, OR51A4, CALN1, GCC1, KCNC1, CYP4F8, SFMBT2, SMYD2, OAS2, RASSF6, LRTM3, INSL4, DNM3, SNAP91, GUCY2D, MMRN1, PAH, TTC6, ADAMTSL1, ZBTB7C, ATP2A3, ATP13A5, DOCK10, ZNF211, FBXL17, ZNF274, SLC26A7, MLF1, GPR61, CGNL1, CLDN5, NCAM2, CNOT1, ERAP1, HECTD4, CEP170, DLGAP5, IDO2, COL5A2, TMEM132D, OPRL1, MYF5, HERC4, COL6A5, CFAP57, NUP155, DDX53, NEK10, CCNY, YAP1, TRMT9B, CLVS2, C19orf73, FANCD2, RASA4B, GFM2, CCNB3, ATP8B4, RALY, EML5, PBX1, HDC, DOCK4, AMPD1, GPR171, CAPZA1, PRAMEF12, LRP1B, OR2M4, CROT, NOS3, TMTC4, FAT3, TRANK1, TMED5, ANAPC1, RNF113B, UGGT2, XPO1, NUTM2A, PCDHA9, TGFA, PTPN3, PLPP7, DIO2, DNMT3B, ATP2C1, GNL1, SEC24B, OBSCN, HYDIN, ZNF814, ITIH6, NBPF6, GRIA4, HIPK2, PCDHA5, OR2T2, SETD7, NUDT16L1, FCGBP, CTSW, BET1, NYAP1, SYCP2, PLEKHM1, POTEJ, OTOGL, TSKS, LAMA2, GPR75, USH2A, CENPE, BRF2, KRT8, OR12D2, CGB7, FCRL3, MEI4, SDCCAG8, RYR2, OFD1, LRFN5, CD86, CFAP61, RAPGEF1, KRTAP5-8, RBBP6, GABRB3, EFHD1, CYRIB, GPR149, LCN1, USP28, LIX1, IRF5, CDC42EP1, GTF2F1, ADARB2, EPHA7, SPG11, DET1, CTNNA3, KREMEN1, COL12A1, KLHL2, NLRP3, CNR1, TRIM62, SYT14, SALL3, SLC2A3, PTPN2, NRXN1, ITGB3BP, TSNARE1, FBLN1, ZNF175, FAM234B, PAGR1, MAGED1, GPA33, GNS, PLEC, FHIP2B, CLDN2, TBX15, BRD7, OPCML, OR6C65, KCNA5, MACF1, ZNF462, SLC17A6, MYH8, OR2M5, FCN3, PIF1, KIF26A, VN1R5, VWA3B, TMEM108, MYLK, KIAA2012, SPEG, C11orf96, PCGF2, TMC1, WBP11, MYH2, FNDC3B, SPICE1, KRT7, PDE6B, MAF, ELFN2, HIF3A, COL24A1, ZXDC, BANK1, ETAA1, RGSL1, SUCLG1, SH2B2, PXDNL, EPB41L4B, ABTB2, VPS13B, SGCZ, BARD1, RTL3, COL4A2, IL10RB, EPS15, BAZ2B, PIK3R5, RUBCN, TUBGCP3, ZNF391, GRAMD1A, OR4K5, ANKRD33, LINGO4, BAZ1B, IFI44, SPATA13, UMOD, DZANK1, NPHP3, PGGHG, RNF222, NIT2, IFNA17, CSMD3, PIK3CG, UBC, CFAP44, UNC5A, ZNF770, SERPINI2, ITGAX, PEAK1, SCAMP3, HECTD3, VPS35L, YEATS2, AJUBA, SYT12, CCDC27, CYP2C18, AMFR, ZNF559, LOXL2, ERICH3, PCLO, PAPLN, TMCO4, LRRC43, MAP3K9, GALNT7, DZIP3, PLXNA2, NPIPB6, TFAP2E, BCL2L14, NUP214, MYT1L, OR11H2, HMCN1, SLC30A8, PPP1R26, DLGAP2, TCAF2, CHRM3, DMC1, BMF, FXR2, MIB2, CCDC91, DUSP19, SIRT7, EFR3A, WIZ, LGALS9B, TRA2A, WASHC5, PIAS1, RBFOX1, SCN10A, GPR20, GRIA1, SIGLEC10, PAX4, SYT6, PLXNB2, TBC1D3B, QKI, DNAH9, CNTNAP2, EYS, CBLL1, B4GALNT2, SCAF11, SART1, GPI, FARP2, UBE2W, PTH, FGB, UNC93B1, BPIFB1, SIPA1L2, AXDND1, PCSK6, MUC12, SNRPB, HS6ST2, ADAMTS19, TRIM51, CHRM2, TSPYL6, AP4B1, GDF6, CTAGE6, CES4A, USP29, COL5A3, TRHDE, WDR7, PLSCR5, CRISPLD1, CNTNAP3, ZSCAN20, NINJ1, AMOT, PLCB1, CSN3, UBTFL1, MEFV, PRODH, CLEC18C, GOLGA6L4, POTEH, VCAN, GPR17, SLC8A2, TUBA3C, RIPK3, TMEM145, ANK3, OR8K5, CD300LB, CSF3R, OR2AK2, FAM47C, DDX54, ARHGAP4, FBN1, SDK1, FCN1, OR6T1, STON2, IFT56, HGF, IGSF22, ZDHHC13, TMEM72, ASTN1, HTR7, SPMIP3, ARMC2, POU3F4, ARMC5, SPTBN1, ANKRD17, RRBP1, CREG1, ABCA13

Column: mmc6.xlsx-T6-Gene_refGene
Caption: Patient SCLC 3 Annotated Mutations by Sample
Genes (571): RASA4B, CFAP61, MUC19, PIK3CG, BARD1, MUC12, DNMT3B, SIPA1L3, PRAMEF12, RGPD3, SYCP2, DDX54, EML5, P2RX2, SPIDR, RNF166, GPI, ZNF835, TBX5, CHRM1, PCGF2, IRX4, SPATS1, ATP13A5, XPO1, TGFA, PLXNB2, COL10A1, PEAK1, GPR17, LRTM3, CSN3, LARP7, SHISA3, CYP2C18, CHRM3, KCNA5, WWC1, NCOR1, IL10RB, OR2M5, SLC9A3, KRT7, ARMC2, CYP4F8, FAM234B, HIC2, YWHAZ, DRC1, TP53, CD300LB, ANKS1B, SLC7A1, HRCT1, CYTL1, RNF113B, CAPZA1, DOCK10, HEPH, CDHR4, SNRPB, PAH, OPN3, CYRIB, CSH1, DZANK1, VPS35L, SPTB, EYS, GUCY2D, DNAH9, PCDHGC5, NPR3, HDC, CFAP44, OR6T1, GLIS3, TBC1D3B, CES4A, ANK3, TEX15, ERICH3, OTOGL, PLEC, ARMC5, CCDC27, GABRB3, KIF26A, CNTNAP3, YES1, SERPINB3, BLTP1, QKI, MEI4, TUBA3C, FHIP2B, LINGO2, OR4A5, TRMT9B, TTC27, BRD7, NTRK2, HCN1, KRT8, BMF, HECTD3, NOS3, NPIPB6, USH2A, CHRM2, MLF1, ITGAX, VWA5B1, BDKRB1, NLRP3, ATN1, NSL1, B4GALNT2, CREG1, NPHP3, CACNA1S, ZSCAN20, LRRC43, SPPL3, GNL1, ABCA13, TNFRSF4, PIF1, SCAF11, SEC24B, TUBGCP3, SAMD4A, ZFHX4, GPATCH2L, WASHC5, DENND6B, HGF, HERC4, FAT3, FXR2, CLDN2, PCSK6, GOLGA6L2, MUC20, MYT1L, TMEM184B, PIK3CB, KRTAP5-8, RIMS3, COL24A1, PUF60, UBTFL1, SPMIP3, BRAP, NFRKB, SIPA1L2, TRIM15, UBN1, LRRIQ1, POTEJ, OR8K5, TRIM51, TRHDE, EPB41L4B, STON2, MACF1, NEK10, TMEM132D, STRN4, SERPINI2, PDE6B, OR52L1, TMTC4, NPHS2, CRAMP1, SGCZ, CFAP57, LCN1, USP29, SDK1, SPEG, CNR1, VCAN, FAM47C, LOXL2, UMOD, GPR61, MIB2, VPS13B, MYF5, ZXDC, CNOT11, GPR75, BAZ2B, OPCML, FEZF2, CNOT1, COL5A3, RASSF6, PTPN2, ZBTB37, OR4K5, YEATS2, MAP3K9, SFMBT2, IFI44, ZDHHC13, FCRL3, NUP214, USF3, C19orf73, IRF8, CD300LG, BFSP2, MYO18B, ZCCHC4, GPR20, RTL3, TAF1L, OR2M4, GPR149, OR6C65, ATP8B4, WBP11, ENAM, NBEAL1, SIGLEC10, ELFN2, SLC14A2, NOX4, CNTNAP2, HTR7, DACT2, RASD2, FARP2, VN1R5, WDR7, COL14A1, PFN2, MAGED1, SCN10A, FNDC3B, TMEM145, TRPM8, IFNA17, LRRC32, NUTM2A, UGGT2, BRF2, CTSW, SLC26A7, COL4A2, VWA5B2, SH2B2, SLC15A1, HRG, BANK1, GUCY2C, NPIPB15, CRISPLD1, FAP, DLGAP2, ANKRD33, FRMD4A, ADARB2, GDF6, DZIP3, LIX1, CEP170, SEC22B, GCC1, AMFR, OR2F2, SPEN, ABTB2, CCDC141, DISP1, FMO1, SDCCAG8, RGS3, AP1M2, PCDHA5, TSPYL6, PTPN3, TSKS, PGR, SCAMP3, PLEKHH2, EXOC3L2, ZNF211, VGLL2, CSF3R, KCTD1, TMPRSS13, CENPE, POU3F4, FAM124B, FANCD2, CALN1, LAMA5, GRIA1, SGPL1, ANKRD17, TCAF2, GNS, OR51G1, TTN, PCLO, SART1, UNC5A, CSMD1, GAGE1, ZNF771, SYT14, FLNB, DDX53, MYH8, BET1, HYDIN, TFAP2E, PIK3R5, CIB2, GPX5, MEFV, NUP50, DIO2, CBLL1, SYT12, IDO2, PXDNL, COL12A1, PCDH11X, SYT6, HECTD4, CUL1, CHST14, DPYD, KCNC1, BTBD16, HMCN1, CGNL1, LRFN2, MRAP, PDE4DIP, ARMC10, TAB1, UBE2W, VWA3B, RRBP1, TLE2, DLGAP5, DET1, GPR108, ATP2C1, KCND2, TSNARE1, RYR2, INSC, SNAP91, TBX15, TMCO4, DYRK2, DOC2A, PKD1, SPATA21, OBSCN, HS6ST2, FCN3, SETD7, SLC30A8, NIT2, MYH2, RPGR, COL6A5, CLVS2, KLHL2, PAK3, SPICE1, KIAA2012, CD86, AJUBA, OR2AK2, OR10G9, PDE1C, PLSCR5, SURF1, PLXNA2, ZNF770, TREH, ASTN1, ADAMTSL1, SEC14L6, GRAMD1A, STAT6, SALL3, GRM1, NALCN, BAZ1B, ZNF559, KLF8, FBN1, PCDHA9, PRKDC, PIAS1, LINGO4, TBC1D19, FURIN, MYB, PGGHG, RTTN, CROT, ANAPC1, RPLP0, CLDN5, GPA33, TPTE, TTC6, RBFOX1, RIMBP3, BCL2L14, IGSF3, SPG11, ZNF274, FBXL17, SLC17A6, PBX1, GPR171, GGTLC2, PLPP7, CMYA5, RFNG, ZNF814, ADAMTS19, CSMD3, DOCK4, LRP1B, CHERP, CDH11, SMC4, EFHD1, ITGB3BP, MUC4, CCDC91, ZNF391, ZNF175, ERBB4, NINJ1, MAPK6, PAGR1, SOX17, ZNF462, ZNF711, CCNY, MAGEB17, TMC1, SRC, SPTBN1, PFKFB1, EPHA7, C11orf96, MYH14, PRSS22, OR5AC2, RUBCN, NUDT16L1, OR2T35, FPR3, NCAM2, NRXN1, GLB1, TLR3, ADAMTS3, CDKN1A, OR1S2, ATAT1, TMED5, RNF222, TCN1, MYLK, UBC, AXDND1, SEC24D, ATP2A3, OAS2, ST18, FGB, NYAP1, MMRN1, GLIPR1L2, EFR3A, OR5AN1, PIK3R4, NAV3, ZNF691, SIRT7, PLCB1, TRIM62, LAMA2, TPST2, TESC, AUTS2, GTF2F1, NFU1, ATXN1, EPS15, ITGA2, INSL4, UNC93B1, OR51A4, SMYD2, KREMEN1, PTH, CTAGE6, OR12D2, TLN2, SPATA13, SLC15A4, LRFN5, UGT2B17, KRTAP10-4, RBBP6, SCN2A, AP4B1, ANHX, PAX4, FCN1, TRIM9, TMEM108, PRODH, GFM2, MAML2, TRA2A, SYPL1, ABCC8, FAM78B, COL5A2, C8orf34, FBLN1, FCGBP, TDRD6, FSHR, NUP155, ATP8A1, HSPB7, KRTAP13-2, GK5, OR2T2, SLC2A3, WIZ, SUCLG1, GOLGA8N, BPIFB1, ITIH6, IFT140, AMOT, TBX18, DMC1, ADGRG4, STK39, AMPD1, SPEF2, SPDYE5, IFT56, SIGLEC9, TSLIG3A, SLC8A2, ERC1, CARM1, DUSP19, OFD1, RGSL1

Column: mmc6.xlsx-T7-Gene_refGene
Caption: Patient SCLC 3 Annotated Mutations by Sample
Genes (541): LINGO4, UBTFL1, CROT, CSMD1, TLN2, ERC1, NUP155, MAF, WBP11, ZXDC, ARMC2, RPLP0, RGSL1, EPS15, VPS35L, ATXN1, CXCR4, ZBTB37, FLVCR2, OR51A4, TUBGCP3, RBBP6, DNMT3B, ASTN1, ULK4, DPYD, KCNC1, TPST2, CD300LG, THBS2, KIF26A, PRKCE, NPIPB15, ZSCAN20, CAPZA1, DRC1, SCN2A, VCAN, PROM2, RNF222, SPATA13, WIZ, FPR3, ZCCHC4, SH2B2, MAPK6, GPR171, AP4B1, USP29, AMPD1, CACNA1H, CCDC27, COL10A1, TRDN, TBC1D19, SLC15A1, COL6A5, MEI4, PRODH, P2RX2, FRMD4A, DLGAP2, DOC2A, OBSCN, OR12D2, CD86, FSIP2, PLCB1, TTN, FGB, RPGR, SCN10A, CYTL1, POLI, TMTC4, CRISPLD1, NALCN, SIGLEC9, SRC, SYCP2, PCDH11Y, SNRPB, DZANK1, ZNF771, MTHFD1L, SDCCAG8, COL4A2, NRXN1, OR5M10, OR6C65, NCOR1, PRKDC, SLC17A6, NUP214, CREG1, HECTD3, IGSF9B, FOXP4, DDX54, GDF6, IRX3, RPS12, TBR1, PLEKHH3, PTPN2, SYT6, OR5AN1, HSPB7, KRTAP10-4, CLVS2, MYO5B, ABCC8, SNAP91, OR2T2, BLTP1, PLSCR5, FBXO42, MRAP, NSL1, EML5, LOXL2, OR8K5, EFHD1, SIGLEC6, REDIC1, PCDHGC5, DUSP19, RAPGEF4, CFAP57, SEC24D, EEF2K, CSN3, SPEG, ST18, ATP8B4, TMC1, MAGEB17, EYS, IL10RB, PEAK1, MFSD1, TGFA, CNR1, EIF4E2, HTR7, GPX5, PAGR1, TMEM132D, CLDN5, PXDNL, PIK3CG, SCAF11, SPMIP3, VGLL2, FAP, UNC5A, CRAMP1, TNFRSF4, VWA5B1, TPTE, FMN2, TBX18, NTRK2, BRD7, LIPK, POU3F4, SETD7, TSPYL6, OR2AK2, LRFN2, CSMD3, SPG7, LGALS9B, CFAP61, CIB2, NEK10, FCN3, CFAP44, UBN1, FHIP2B, ANKRD17, TRIM15, FNDC3B, IFNA17, C8orf34, SAMD4A, SDK1, BARD1, LIX1, ERICH3, PIK3R4, WDR7, AJUBA, PIF1, INPP4B, DNAH9, HGF, SLC26A6, HECTD4, NPR3, KIAA2012, CHRDL2, CDHR4, PDE1C, ZFHX4, CEP170, ITPKB, STON2, PDE4DIP, SPICE1, COL24A1, NPIPB5, CSH1, TMEM108, HERC4, CHRM1, FAM47C, FABP1, GPI, UBC, SLC2A3, SYNE1, GPATCH2L, OR10G4, TRA2A, LAMA5, ITGB3BP, VWC2L, ADARB2, ZNF814, OR52L1, FANCD2, ZNF835, SMYD2, MYB, MAGI3, SPIDR, OR2M4, INSL4, RASA4B, FAT3, ERP27, GK5, ITIH6, GPR75, GCC1, RNF113B, RUBCN, SLC9A3, CSF3R, ZNF175, TP53, PLSCR4, B4GALNT2, PCLO, SEC14L6, IFT56, SLC14A2, DOCK10, TPPP, BAZ2B, GOLGA8N, C11orf96, SPATA21, AXDND1, GABRB3, MLF1, LCN1, CBLL1, OPN3, GPR17, GPR20, AP1M2, HMCN1, CGREF1, KCNA5, AGAP5, OR2F2, SPEF2, GNL1, AOX1, LTV1, EPB41L3, FCRL3, GUCY2C, ENAM, NLRP3, DTNA, TRHDE, PIK3R5, SLC39A5, YEATS2, UMOD, TSPAN1, CCNY, TMPRSS6, ATP2C1, MIB2, ANHX, SYT12, CHRM2, TRAPPC12, OR11H2, GOLGA6L2, SOX17, GGTLC2, DISP1, DYRK2, USF3, SPDYE5, PLXNB2, OR4A5, MUC4, OR4K5, PAX4, EPHA7, SIRT7, IGSF3, ADAMTS3, OR8K3, SIPA1L3, PRSS22, PRX, SPTBN1, C19orf73, SGCZ, FAM78B, STK39, AUTS2, CARM1, NOS3, GPA33, TFAP2E, CNTNAP2, SIMC1, TSLIG3A, SLC8A2, GLIS3, GFRAL, NPHP3, OFD1, EFR3A, SCAMP3, TRPM8, EXOC3L2, HRG, RYR2, CDH11, SF3B1, MYT1L, CENPE, DZIP3, GPR149, USH2A, SFMBT2, SPATS1, ACTRT2, ITPKC, DENND6B, NYAP1, ZNF211, WASHC5, MAGED1, MYF5, MYLK, PFKFB1, TMED5, RRBP1, FCGBP, ITGAX, BFSP2, PKD1, IDO2, PBX1, STRN4, BNC2, NCAM2, FMO1, FURIN, PLEC, GRAMD1A, PLPP7, VN1R5, KRT8, ABTB2, CYP4F8, TAF1L, GPR61, UGGT2, SORBS2, SPG11, FAM234B, ARMC10, PLXNA2, LRRC43, GCC2, PAK3, BMF, NFRKB, TRPM2, BCL2L14, EPB41L4B, NUTM2A, LAMA2, CALN1, SVOPL, CHRM3, TDRD6, CEBPA, SPAG16, FCN1, CD300LB, LDHB, ATP13A5, MYH14, TCN1, ANKS1B, MYH2, SERPINB3, CCDC88A, VPS13B, ATAT1, TRIM62, FSHR, BANK1, PAH, GABRE, SCN3A, AKAP6, LSM10, PRAMEF12, NUDT16L1, LRTM3, SGPL1, FIG4, NBEAL1, PCDHA5, CACNA1S, BDKRB1, MEFV, CUL1, GCA, ANKRD33, TRIM51, RBFOX1, HIC2, ZNF691, TMPRSS13, GLYAT, SLC40A1, DIO2, FAM228B, OAS2, ATP2A3, RAD54L2, TESC, CCDC91, SHISA3, DSG4, ANO6, CHMP7, KCTD1, MUC12, SLC35E2B, CGNL1, PTH, TBX15, CCN2, OR2M5, PCDH11X, MYH8, OTOGL, GRIA1, CCDC141, ARMC5, PAPLN, OR2T35, ANK3, ABCA13, HCN1, TANC1, ZDHHC13, OPCML, ANAPC1, PLEKHH2, TTBK2, CTSW, CTAGE6, FAT4, ADAMTSL1, DDX53, KDM3B, TTC27, XIRP2, SEC22B, TMEM145, SYT14, LIN28A, YWHAZ, LINGO2, TRIM9, ASTE1, LARP7, CES4A, TLR3, NIT2, SEC24B, DOCK4, INSC, AMFR, TCAF2, PGGHG, KCND2, DYTN, CNOT1, HDC, RPL37A, VWA3B, CDH20, TNXB, SALL3, FBXO36, ZNF711, TRMT9B, QKI, LRFN5, SUCLG1, TLE2, COL5A3, C2CD3, BAZ1B, DMC1, ARHGEF17, FBXL17, MYO18B, SART1, LRP1B, RASSF6, TBX5, MUC19, ZNF274

Column: mmc6.xlsx-T8-Gene_refGene
Caption: Patient SCLC 3 Annotated Mutations by Sample
Genes (567): OVCH2, NPHP3, LARP7, LRRC43, MUC20, ANKS1B, MYB, LRTM3, AUTS2, TRIM9, PDE1C, YEATS2, DOC2A, CLBA1, NEK10, NOS3, CCDC27, DUSP19, GCC1, TFAP2E, AP1M2, PFN2, MYH2, HERC4, CROT, TTC27, USH2A, CD300LG, NRXN1, ADAM21, HIC2, TMPRSS13, CCNY, DMC1, GNL1, SRC, OFD1, TNXB, KCNC1, RPGR, GABRB3, LINGO2, NBPF6, FPR3, CAPZA1, PBX1, PXDNL, RASA4B, NBR1, OBSCN, NPIPB15, NLRP3, DSG4, PLCB1, SLC17A6, ENAM, TP53, FOXP4, HMCN1, MTHFD1L, PEAK1, MUC4, PAK3, FSIP2, OR52L1, SYCP2, ZNF25, IDO2, IGSF9B, BFSP2, BMF, RPS12, PAGR1, CFAP57, TRIM62, BNC2, NCAM2, MAGED1, VPS35L, STK32B, STK39, NLRP1, OR6C65, C8orf34, CXCR4, TUBGCP3, IGSF3, HECTD4, EXOC3L2, DZIP3, MYO7B, TBC1D19, EPS15, DISP1, RPLP0, EIF4E2, TBKBP1, SIGLEC9, CARM1, PRODH, AMPD1, SPTBN1, HECTD3, PIK3R4, ABCA13, MYH14, GOLGA8N, PLSCR5, RPL37A, NUDT16L1, ANKRD17, CGREF1, SLC11A1, GPI, CDHR4, OPCML, OR8B3, NUP155, VCAN, REDIC1, NCOR1, ITGAM, PLPP7, INSC, UGGT2, PLEC, CHRDL2, NTRK2, CRISPLD1, DPYD, NOS1, DZANK1, CIB2, CUL1, CACNA1S, CHMP7, GGTLC2, ITGB3BP, UBC, PDE6B, GLIS3, CRHBP, OR8K5, TBR1, SLC15A1, SETD7, TMEM132D, PCLO, ADARB2, CSH1, CRAMP1, DNAH9, FCGBP, SEC24B, PTH, CDH11, HSPB7, THBS2, CGNL1, CD300LB, SPEG, ZXDC, KCTD1, DTNA, RAD51AP2, HDC, POLI, NIT2, ZNF835, SCN10A, SPATS1, TPST2, SGPL1, PAPLN, SLC9A3, VWC2L, TPPP, ANKRD6, KIAA2012, FCN3, TESC, IFT56, SALL3, GPX5, CSMD3, CCDC141, GDF6, SH2B2, BARD1, PRKCE, ITIH6, CBLL1, RAPGEF4, NEUROG3, GCA, PIF1, CYTL1, PLSCR4, SPG7, SEC24D, NYAP1, EML5, HTR7, SERPINB3, PTPN2, SCN3A, SLC40A1, SPHKAP, OR10G9, CYP4F8, MLF1, POTEH, FHIP2B, AP4B1, SIPA1L3, CSF3R, LINGO4, SCAF11, MYH8, AXDND1, ZNF691, TRHDE, KCNE1, SCAMP3, GPATCH2L, OR51A4, MAGI3, SART1, KCNA5, AMFR, ADGRV1, NPAP1, DYRK2, SOX17, SORBS2, MYT1L, RASSF6, TLE2, TMEM108, FSHR, PLEKHH2, COL24A1, FAM47C, TLR3, ASAP3, FCRL3, VWA3B, TNFRSF4, ZNF814, VWA5B1, LOXL2, SIRT7, UBTFL1, CD86, WASHC1, MYOM2, NALCN, IL1R2, FAP, TRPM8, DYTN, FIG4, LAMA5, SLC14A2, PRX, CDH20, SPAG16, SMYD2, OR2AK2, TPTE, BDKRB1, GPR75, BCL2L14, SLC8A2, PGGHG, PNLIP, NPNT, BRD7, STON2, QKI, ATN1, ERC1, KIF26A, PICALM, TSPAN3, HRG, ABCC8, P2RX2, SF3B1, SDCCAG8, PCDHGC5, ABTB2, NPIPB5, ARMC2, WIZ, C19orf73, FCN1, EPB41L3, ANAPC1, SPATA13, SYT6, SPG11, PARG, SPEF2, CTAGE6, RBFOX1, ADAMTSL1, SYNE1, STRN4, TBX15, ANK3, LAMA2, PACRG, CCN2, ZFHX3, SPICE1, GPR20, ADAMTS3, SLC35E2B, CUX1, PAH, FABP1, ATP2A3, C11orf96, MAGEB17, SGCZ, TGFA, COL10A1, TRDN, KCND2, UBN1, SIGLEC6, FNDC3B, SUCLG1, FAM78B, CNTNAP2, ST18, GRIA1, TRMT9B, PROM2, EYS, DLL4, LRFN5, FAM47B, TSPYL6, CNR1, FRMD4A, VPS13B, RYR2, IFNA17, ATP13A5, GRIP2, TCN1, TRIM51, SPMIP3, PKD1, GK5, MEI4, TSLIG3A, BAZ2B, IL10RB, GUCY2C, GPA33, BLTP1, SPATA21, SAMD4A, APH1B, TTN, AGAP5, TBX18, MRAP, TOP2B, SHISA3, OR2M5, HGF, TRIM15, FBXO36, ZNF274, INSL4, CHRM3, CSN3, KANK1, SEC14L6, EFHD1, RIT1, RBBP6, LRP1B, PRSS22, NUTM2A, DCAF8, VGLL2, PCDHA5, DIO2, CNOT1, ZFHX4, XIRP2, OR2F2, BAZ1B, PDE4DIP, C2CD3, RNF222, PFKFB1, SFMBT2, CSMD1, FMO1, TMC1, TDRD6, MYO18B, ERICH3, DLGAP2, OR12D2, NUP214, HUWE1, TAF1L, FANCD2, MUC19, COL4A2, GOLGA6L2, EPB41L4B, SYT12, SCN2A, ZCCHC4, ZMYM4, SEC22B, WASHC5, RGS3, PRKDC, UNC5A, CLVS2, ATP8B4, SLC19A1, OR11H2, OR8K3, CHRM1, YWHAZ, AOX1, ZNF175, ITPKC, OR4A5, LRFN2, LGALS9B, EFR3A, MYF5, OR2M4, CNTNAP3, AJUBA, RNF113B, CREG1, WDR7, HCN1, MAPK6, FURIN, DOCK10, KRTAP10-4, LTV1, ZSCAN20, PLXNA2, PAX4, ARMC5, COPE, COL5A3, WBP11, COL6A5, GPR171, TANC1, ITGAX, PIK3CG, SAFB, OR5AN1, TMTC4, FBXL17, SYT14, CFAP61, RRBP1, TAP2, PRUNE2, TBXAS1, OTOGL, MIB2, TLN2, ANKRD33, DRC1, CLDN5, FAM234B, OPN3, TTBK2, SNAP91, C19orf47, DENND6B, SLC2A3, ZDHHC13, LCN1, ATP2C1, DDX54, CCDC91, SNRPB, ZNF771, NSL1, GPR17, SDK1, KRT8, ZBTB37, TMED5, USF3, VPS37A, FGB, UMOD, ZNF711, FAT3, VN1R5, PPP2R1B, B4GALNT2, CALN1, PCDH11X, SETD5, GPR149, ZNF211, RUBCN, PIK3R5, CFAP44, OR2T2, GPR61, TRA2A, OAS2, BANK1, ANO6, POTEM, TMEM145, SPATA3, L3MBTL4, POU3F4, SLFN11, EPHA7, DDX53, ASTN1, ATAT1, PLXNB2, ATXN1, OR4K5, MEFV, CTSW, TBX5, RGSL1, CFAP74, RGPD1, TBC1D3B, ARMC10, ANHX, CES4A, NPR3, DOCK4, CEP170, MYLK, NFRKB, ARHGEF17, CCDC88A, TCAF2, DNMT3B, CENPE, OR5M10, CACNB2, LIX1, CHRM2, MUC12, PRAMEF12, USP29, GRAMD1A

Column: mmc6.xlsx-T9-Gene_refGene
Caption: Patient SCLC 3 Annotated Mutations by Sample
Genes (539): CROT, TTC6, ARMC5, ITGB3BP, DZIP3, TMEM145, PDE1C, LINGO4, CEP170, ADAMTS3, HCN1, OR12D2, MYH8, CGNL1, DAAM2, RPL37A, PIK3R5, NLRP3, TANC1, RAPGEF2, LARP7, PAPLN, DNMT3B, GOLGA8N, PROM2, DISP1, ATP8B4, SFMBT1, PLXNA2, SUCLG1, SLC14A2, RBBP6, UGGT2, NOS3, CCDC88A, DZANK1, GOLGA6L2, OAS2, GNPDA2, NPR3, TBX18, TNFRSF4, TLE2, FAM234B, MYB, LRRC43, ANKS1B, SPICE1, TRMT9B, GPI, TFAP2E, GCA, OPN3, ZNF711, CALN1, FPR3, TBC1D19, NCOR1, DNAH9, OR7D4, TCN1, CUL1, ATP2A3, EML5, OR8K3, OPCML, WIZ, SCAMP3, ABCA13, EPHA7, PIF1, UNC5A, ARHGEF17, WASHC5, FMO1, GUCY2C, IFNA17, OR52L1, MUC19, DYTN, AMPD1, SPEF2, SPEG, BCL2L14, PACRG, PAH, BRD7, CCDC27, CLEC18C, OR51A4, DTNA, SALL3, STON2, CD300LG, RASGEF1A, CYP2C18, RRBP1, OR5M10, HIC2, FOXP4, SDCCAG8, KIF26A, ZNF365, SNRPB, CENPE, GPATCH2L, CCNY, PLEC, FAP, HAO1, VPS35L, CFAP61, OTOGL, LTV1, CRISPLD1, DIO2, PKD1, SPATA13, BPTF, MYH14, BAZ2B, OR1S2, UBTFL1, SIRT7, NSL1, PLSCR5, LEPR, CIB2, PRAMEF12, PRSS22, OR2F2, MAGED1, DDX54, YEATS2, VCAN, DENND6B, SMYD2, SDK1, INSL4, ZFP82, BANK1, TPST2, CHRM3, NTRK2, CRAMP1, ABCC8, ATAT1, ZXDC, ZNF691, OR2M5, LIX1, GPX5, GOLGA8M, GGTLC2, NECAB1, HMCN1, TPTE, TRIM15, AJUBA, TEX15, SPG11, CCN2, TMEM170A, CSH1, HECTD4, PIK3CG, ANKRD33, ANKRD36, PICALM, LRFN5, FCGBP, C2CD3, OR2T35, CLDN5, DOCK4, SPMIP3, HSPB7, SCAF11, ZDHHC13, NUDT16L1, TDRD6, TNKS2, RGSL1, CFAP44, UBC, EPS15, SIGLEC6, IGSF9B, SLC8A2, TMPRSS15, MMRN1, FURIN, ARHGEF4, ASTN1, FBXL17, MYH2, EXOC3L2, FAM47C, LINGO2, CDH20, SART1, MGMT, FGB, FBLN1, TSPYL6, GABRB3, LAMA2, SLC15A1, VGLL2, ZNF211, MRAP, ZFHX4, TTBK2, EYS, TLN2, BARD1, SERPINB3, PTPN2, FCRL3, OR4K5, FANCD2, LRFN2, ST18, RPLP0, MUC20, TTN, CLVS2, DYRK2, MUC4, SGPL1, CFAP57, RPS12, ATXN1, ITIH6, SHISA3, BAZ1B, ZSCAN20, VN1R5, PCDHGC5, PCDHA5, SNAP91, COL6A5, USF3, IL20RA, FAT3, MAPK6, DSG4, TRIM9, FSHR, ZNF274, NPHP3, IFT56, FCN1, TRIM51, CCDC91, BMF, NIT2, STK39, GPR75, GPR17, OR2T2, AOX1, QKI, SEC24B, SPDYE5, SEC24D, CARM1, NYAP1, DUSP19, ERAP1, CYTL1, VWA3B, STRN4, SLC40A1, MYLK, CTAGE6, GDF6, TBR1, NFRKB, HDC, SH2B2, DPYD, NBPF6, HERC4, TSLIG3A, AXDND1, MIB2, ABTB2, SLC30A8, TRIM62, NEK10, TBX15, PTH, GRIA1, VWC2L, RAPGEF4, EFR3A, PLEKHH2, PCDH11X, SEC14L6, C8orf34, PDZD11, DMC1, TRA2A, LRTM3, USP29, CSN3, BDKRB1, PAX4, FPGS, TCAF2, MTHFD1L, ITPKC, SLC17A6, SAMD4A, RASA4B, TLR3, SFMBT2, ARMC10, NUP214, HTR7, FHIP2B, FBXO36, ANK3, GNL1, ERC1, NPIPB15, NALCN, SETD7, NUP155, LOXL2, CDHR4, EPB41L3, TRPM8, CD300LB, KIAA2012, COL5A3, TSPAN33, C19orf73, PAK3, XIRP2, CNTNAP3, FRMD4A, SGCZ, SRC, COL24A1, CD86, PBX1, P2RX2, WBP11, DOCK10, CES4A, SLC2A3, SOX17, TMTC4, FSIP2, KRTAP10-4, CDH11, RBFOX1, ENAM, PUF60, OR10G9, RPGR, CSDC2, IST1, EFHD1, SPAG16, CREG1, EIF4E2, TMED5, KCTD1, GPA33, OR2M4, SCN3A, OR4A5, PRKCE, IL10RB, PDE6B, MYO18B, IDO2, CBLL1, ITGAX, KRT8, ZCCHC4, CYP4F8, CSMD1, PGGHG, MYF5, DDX53, ERICH3, FCN3, MLF1, SYT14, CHMP7, IGSF3, VPS13B, GRAMD1A, AP1M2, CGREF1, B4GALT6, SPTBN1, KCNC1, MEI4, OR2AK2, PIK3R4, HS6ST2, AUTS2, PRKDC, TP53, ADAMTSL1, RYR2, FIG4, BLTP1, RUBCN, CXCR4, ZNF835, ZNF175, OR5AN1, MAGEB17, ANKRD17, CACNA1S, RASD2, FAM78B, DLGAP2, ZNF771, SPATS1, SORBS2, CTSW, SYCP2, CHRM1, WDR81, TNXB, BNC2, AMFR, PFKFB1, PRX, TESC, LRP1B, HECTD3, TMEM132D, KCNA5, INSC, PPFIBP2, CSMD3, SCN10A, HGF, PEAK1, PCLO, SURF1, ATP2C1, TMC1, WDR7, TMEM108, GPR149, PRODH, PXDNL, PAGR1, OR6C65, NRXN1, GCC1, RASSF6, PLPP7, CNR1, DET1, CHRDL2, B4GALNT2, VWA5B1, UMOD, SPATA21, ZNF814, HDGFL2, FNDC3B, TRDN, HRG, RNF17, PLCB1, SYT12, GK5, DRC1, MEFV, COL4A2, SEC22B, ZBTB37, POU3F4, OBSCN, TGFA, PLXNB2, MUC12, YWHAZ, RNF222, CCDC141, GLIS3, ANHX, CNOT1, CSF3R, TUBGCP3, SCN2A, OFD1, FABP1, SYT6, COL10A1, C11orf96, TAF1L, RNF113B, ATP13A5, CAPZA1, CHRM2, TTC27, CNTNAP2, TRHDE, LAMA5, USH2A, UBN1, GPR61, LCN1, THBS2, TPPP, MYT1L, GPR171, EPB41L4B, TBX5, ADARB2, NCAM2, NPHP4, SYNE1, SIPA1L3, SPG7, ANO3, GPR20, POLI, DOC2A, KCND2, AP4B1, SIGLEC9, SF3B1, ARMC2, OR8K5, BFSP2, SLC9A3

Column: mmc6.xlsx-T10-Gene_refGene
Caption: Patient SCLC 3 Annotated Mutations by Sample
Genes (564): BRF2, OR2M4, SYCP2, LINGO4, PCDHGC5, ADAMTSL1, BMF, FCN1, ABTB2, NOS3, MAP3K19, MYF5, ERICH3, INSL4, TMEM132D, BAZ1B, PDE6A, FAM78B, FPR3, HTR7, OR8K5, OR1S2, PLXNB2, TESC, HSPB7, ANK3, NBPF6, IFI44, OR10G9, BLTP1, TSPYL6, OPCML, CAPZA1, WDFY4, GPR108, PIK3R4, SERPINB3, PCDH10, CACNB2, SEC14L6, TMPRSS13, PAH, TRDN, LCN1, CSF3R, GPR61, CLVS2, SURF1, CNTNAP2, FIG4, ZBTB37, CUL1, MMRN1, STON2, CENPE, MUC12, CRAMP1, CSH1, ADAD2, CDH20, CREG1, CGREF1, SPG7, ZSCAN20, TTC6, HECTD3, NIT2, UBTFL1, EXOC3L1, CSN3, ATP2C1, NFRKB, TLE2, PIK3R5, SFTPC, GPR17, HRG, TCAF2, MLF1, SIGLEC10, DNAH9, SH2B2, SLC8A2, HECTD4, FHIP2B, ABHD17A, SCAMP3, OAS2, CSMD1, ENAM, DPYD, SDCCAG8, TRIM51, RNF222, BANK1, HRNR, DNMT3B, ZNF175, CRISPLD1, CLRN3, ZNF771, CSMD3, EPB41L4B, BCAM, CNTNAP3, PRX, FRMD4A, MUC4, OR5W2, RGSL1, ANAPC1, SOX17, FCGBP, ZNF211, SCAF11, CCNY, ERC1, KIAA1217, IRX4, CD300LB, GRID2IP, SNAP91, SLC9A3, FNDC3B, CLEC18C, TLR3, NUMBL, ABCC8, CCDC27, IFT56, KRTAP9-7, CHRM2, SPMIP3, CNR1, DOCK4, RBBP6, CHRM3, HERC4, MYT1L, NUP155, NUP214, MAGEB17, PTH, PCLO, ST18, ZNF391, KIF26A, PDE6B, ZNF814, TSLIG3A, DLGAP2, HDC, SHISA3, TUBGCP3, TTN, PTPRN, TMCO4, RBMS3, SETD7, MYH14, SDK1, VPS13B, LRRC43, CARM1, MIB2, WBP11, OBSCN, TRIM9, C8orf34, COL24A1, SGCZ, TRPM8, AXDND1, TBX18, BDKRB1, CALN1, PDE1C, ARMC2, LINGO2, PRSS22, PCDHA5, LIX1, OR52L1, CYRIB, CNOT11, OR5D14, SPTBN1, ANKS1B, CD86, INSC, GUCY2C, GABRB3, MUC20, BFSP2, COL14A1, ARAP1, GLIS3, CIB2, SERPINI2, DSG4, ZCCHC4, IDO2, OR8B3, RPTOR, TNC, SGPL1, UBE2W, ANKRD33, COL6A5, RPLP0, DYRK2, ZDHHC13, GOLGA6L4, UNC5A, RASA2, CYP2C18, PCDHB13, PLEKHH2, SLC15A1, C19orf73, FSHR, TPPP, RYR1, PCDH11X, SCN2A, SLC30A8, SPIDR, TRIM62, GRAMD1A, OR51A4, GPR20, CCDC141, TPTE, RPS12, LTV1, TNFRSF4, SYT6, CYTL1, SPATA21, PBX1, BTNL8, GPR149, PLSCR5, MYH8, EYS, DRC1, CTAGE6, MUC16, GOLGA8O, SIPA1L3, KCND2, NYAP1, SALL3, CHRM1, IFIH1, HTRA4, TAAR2, TRHDE, VCAN, PIK3CG, BPTF, ADARB2, ATXN1, FCRL3, EPHA7, ATP13A5, COL10A1, IGSF3, OPN3, AUTS2, SORBS2, DDX54, BARD1, OR2M5, UGGT2, STK39, GRIA1, MAGED1, GPX5, HS6ST2, CNOT1, SMYD2, MYLK, TLN2, GOLGA8N, KRTAP10-4, ATP2A3, CPXM1, OR2AK2, TEX15, ZNF835, PAGR1, PLXNA2, CES4A, PLCB1, DOC2A, TNXB, GP1BA, ZFHX4, AP1M2, OTOGL, OR5AC2, VGLL2, CROT, OR5AN1, SYT14, GPI, WIZ, EFR3A, INTS13, SEC22B, KCNA5, SART1, DUSP19, VWA3B, TTC27, STRN4, UMOD, EXOC3L2, CEP170, ADIPOR2, PFKFB1, UNKL, IL10RB, CDHR4, TRA2A, SLC17A6, OR12D2, RTL3, CFAP57, COL4A2, TMED5, SLC22A1, LRTM3, OR6C65, OR2T27, TBX5, CCN2, ITPKC, P2RX2, EFHD1, ZNF274, ORM2, HGF, PAPLN, SYNE1, B4GALNT2, TBC1D3B, OFD1, PTPN2, KCNC1, QKI, DZANK1, CFAP61, EML5, SPICE1, SRC, CACNA1S, FAM234B, SPEF2, GPR75, BAZ2B, SNRPB, KRT8, NCOR2, FCN3, GNL1, SPEN, TBC1D19, TRMT9B, LAMA2, TDRD6, ANKRD17, RPGR, RNF113B, TCN1, FGB, UGT2B17, FOXP4, MAPK6, ZNF711, ARMC5, TSNARE1, DISP1, SEC24B, SLC14A2, FAP, USF3, LDAF1, TAF15, ZNF691, SAMD4A, PXDNL, TMEM106A, PKD1, SLC26A7, RRBP1, LRFN2, POU3F4, POLI, SEC24D, POTEM, RASA4B, AMFR, LRFN5, FEZ1, PLEC, POLR2J3, GPR171, CYP4F8, DHTKD1, LOXL2, NCOR1, EPS15L1, PRKDC, FMO1, CYYR1, OR2T35, PRAMEF12, ROPN1, TAF1L, CTSW, NCAM2, CPNE4, CGNL1, FBXL17, RGPD1, NPIPB15, TFAP2E, UBC, FBN1, SPEG, TMEM145, VWA5B1, SIGLEC9, OR2T2, CCDC91, TMEM108, SPATA13, EPB41L3, SYT12, DZIP3, REG3A, RUBCN, MEI4, THBS2, UNC93B1, NSL1, PGGHG, NPR3, GGTLC2, LRP1B, MYB, FANCD2, PLPP7, RBM28, AMOT, RYR2, ARMC10, YWHAZ, FAT3, RASSF6, FBXO36, SIRT7, DOCK10, NALCN, YEATS2, XPO1, CFAP44, EVL, HCN1, NRXN1, ATP8B4, LARP7, PEAK1, ABCA13, TGFA, AMPD1, DDX53, GK5, MUC19, ZXDC, VPS35L, SLC15A4, IFNA17, ZNF28, VN1R5, ITIH6, OR11H2, ASTN1, MIA3, SUCLG1, NEK10, USH2A, AP4B1, PDE4DIP, DENND6B, PCGF2, GCC1, PAX4, LAMA5, OR2F2, BCL2L14, TMC1, SIGLEC14, TP53, CD300LG, TRIM64B, ATAT1, HMCN1, ZNF497, GDF6, MYO18B, ZFHX3, WASHC5, MRAP, FLNB, C11orf96, ADAMTS3, NLRP3, GAGE1, DIO2, KCTD1, GPATCH2L, NPHP3, TBX15, IST1, PUF60, WDR7, SFMBT2, EPS15, ITGAX, DTNA, MEFV, UBN1, FARP2, OR6T1, NTRK2, TRIM15, MTHFD1L, SCN10A, TMTC4, COL5A3, OR4A5, MAP3K9, POTEH, KIAA2012, TPST2, ANHX, GPA33, NUDT16L1, AJUBA, SPATA3, SIGLEC6, OR4K5, PCDHGB3, SPG11, USP29, MYH2, CBLL1, FAM47C, SLC2A3, GOLGA8K, BRD7
